Paper: PMC11494708
Source: Rummagene, which extracts columns of genes from supplementary tables. Genes are given as human symbols even where the study used another organism, and not in the table's order.

Column: sb4c00473.nxml-Table_1-CRISPR_candidate
Genes (10): LSP1, SELL, SRGN, CASP4, TRADD, ARHGDIB, CD48, LTB, TSC22D3, SQOR

Column: sb4c00473.nxml-Table_2-CRISPR_candidate
Genes (10): TNP1, RGCC, NEBL, SERPINA1, PRG4, SERPINA3, BMP2, CD55, HSPA6, MGP

Column: sb4c00473.nxml-Table_3-CRISPR_candidate
Genes (10): FAP, DIO2, CHI3L2, IGFL4, VCAM1, SPP1, COL1A2, TNFAIP6, COL1A1, EDEM3

Column: sb4c00473_si_001.pdf-26-Unnamed_0
Genes (41): CD52, SELPLG, TYMP, LYZ, CARD16, CD68, BCL2A1, SP100, ALOX5AP, PIK3IP1, LY96, JUNB, S1PR4, CD48, C1orf162, TBC1D10C, GBP2, LTB, VSIR, TXNIP, CD69, SELL, ARHGAP15, CAT, PTPRCAP, TNFRSF14, CASP4, ARHGDIB, TSC22D3, LSP1, SQOR, GMFG, IL2RG, CYTIP, SRGN, ICAM3, ITGB2, KLF2, TRADD, APBB1IP, CPQ

Column: sb4c00473_si_001.pdf-27-CHI3L2
Genes (8): HCLS1, HLA-F, GADD45B, LAPTM5, ISG20, EVI2A, FCMR, IL6R

Column: sb4c00473_si_001.pdf-28-Gene
Genes (39): CNMD, CD55, SOCS2, NOS2, ATP6V0A4, B3GNT7, ITIH6, PDE4B, S100A1, UCMA, NEBL, KIAA0040, RGS16, AOC2, FGFBP2, HSPA6, PRG4, BMP2, SNORC, CHRDL2, RGCC, PDK4, TRAF1, RNF144B, SERPINA3, TAC1, SERPINA1, TNP1, ZC3H8, MGP, SACK1A, PELI1, BEX2, COL11A2, BIRC3, CYSLTR1, PTPRC, ZNF385B, ECRG4

Column: sb4c00473_si_001.pdf-29-IRF4
Genes (5): RRAGD, CHAD, APOD, FOXO1, PTHLH

Column: sb4c00473_si_001.pdf-30-Gene
Genes (41): THBS2, SCRN3, DKK1, CFI, CDH11, AMTN, EVI2A, NOVA1, FAP, PXYLP1, DIO2, THY1, MMP13, COL1A2, ZNF100, ZNF93, CYP46A1, PUS7L, IGFBP3, ZNF761, VCAM1, PREX2, C14orf119, TGFBI, TNFAIP6, POSTN, BEND6, COL1A1, CHI3L2, SPP1, SHC4, LRRC15, EDEM3, ADAM12, IGFL4, STEAP4, TMEM184C, TREM1, BLID, HBB, SPPL2A

Column: sb4c00473_si_001.pdf-31-RRM2
Genes (7): SPOCK1, ERAP2, TTC9, GEN1, ZNF845, ALPL, SLC38A7

Column: sb4c00473_si_001.pdf-32-Unnamed_0
Genes (37): NMNAT3, OR4F17, MAB21L3, ADGRG2, CCDC7, MMP10, PDE4B, SERPINA1, CHRDL2, CYSLTR1, PARM1, PRG4, ISM1, BMP2, MMP3, CCL20, APOD, SLC7A2, TNP1, PDK4, NEBL, TAC1, HSPA6, NOS2, KIAA0040, BCL2, FGFBP2, SOX5, FRZB, ERG, SERPINA3, CD52, B3GNT7, BIRC3, KDM7A, RGS16, BMP6

Column: sb4c00473_si_001.pdf-33-RCSD1
Genes (7): S100A9, NFATC2, NFIA, GASK1A, COL11A2, IGF2, TRAF1

Column: sb4c00473_si_002.xlsx-Table_9_CRISPRi_OA_Input-Unnamed_0
Genes (135): KNL1, ZNF267, COL1A1, SLC36A1, RGS17, POTEC, ZNF761, LEPROTL1, ABCB10, VCAM1, IGF2, SLC38A7, FAP, ZMAT3, SMIM13, ERAP2, TREM1, SAMD14, ADAMTS12, STXBP4, HBB, AMTN, C1R, GEN1, BIRC5, SYT2, GPR88, TSPAN5, PPP1R14C, FBN2, OGN, UBE2O, RAB31, NRP2, LUM, ZNF845, ZNF81, BLID, AVIL, CD4, CD22, SULF1, PTGER3, ASPM, ZNF100, SCRN3, STEAP4, TTC9, CHI3L2, CFI, PTPRJ, PREX2, TOP2A, NELL1, P3H1, TNFSF15, LRRC15, THBS2, LGI2, CA12, CSRNP3, TNFAIP6, ANLN, KIF20A, CAP2, TRIOBP, SPPL2A, IL11, NOVA1, CDH11, TLCD3A, PUS7L, POMK, C4BPA, CIMAP1B, SLC13A4, ZNF93, GRIA2, PXYLP1, EDEM3, ALPL, ATF2, EVI2A, BEND6, GASK1B, SERPINE2, TGFBI, CYP46A1, ZKSCAN4, MAFB, TLL1, RRM2, SIN3A, SHC4, MMP13, AOC2, OTUD7B, MPZL3, TMEM184C, SAMD9, IGFL4, FSTL1, CCN3, ST6GALNAC5, EPHA3, ANTXR1, DIO2, PCNX4, THY1, HBA2, CTAGE8, ADTRP, COL3A1, SEZ6L2, NPTX2, COL1A2, SPP1, EDA2R, CCN4, POSTN, SPOCK1, EPDR1, FBRSL1, NT5E, HACD4, DKK1, ADAM12, TNC, PLEKHG1, IGFBP3, C14orf119, TGM2, OR52I2, MKI67, ZNF234

Column: sb4c00473_si_002.xlsx-Table_10_CRISPRi_OA_Output-Unnamed_0
Genes (836): AEBP2, VSNL1, C1R, RYBP, ZNF708, RELT, IQCN, TREM1, RGPD5, ADM, INSIG2, PLEKHG1, BBC3, MED16, FAABTP, F13A1, PNPLA2, ZNF234, ADTRP, ABLIM1, STK32B, MUC6, EDA2R, OR10K1, SLC13A4, SLC35B4, DDIT4, TBX18, PTPRU, GPRC5B, ST6GALNAC5, SVIL, C4BPA, XBP1, HMGB2, ZNF547, CIART, TGFBI, P2RY1, CISH, NRP2, PTPN22, FH, ANKRD37, COL1A2, SMIM3, PRSS23, SEMA3E, ADSS1, MORC4, PHLPP1, TSPAN5, H1-0, PGF, SAMD12, FAM222A, ULK1, AKAP12, CCND1, TRABD2B, SMS, ZNF761, ALG8, BAG3, PFKFB4, MPZL3, CXADR, ETNK2, OPTC, LBP, PFKFB3, EMD, KCTD16, IZUMO1, TTC9, SPPL2A, FAM13A, ARHGEF2, COQ8A, WWP2, DISC1, WAC, TRIOBP, AEBP1, PREX2, SOCS3, C1orf35, COL25A1, ASPM, PRDM7, FOSL2, ADAMTS12, OR7D2, TLCD3A, LZTS2, ERGIC2, SCNN1A, STBD1, TAF9B, FOXC2, OR10G3, ZHX2, ALDH1L1, JMY, GPR146, CYTL1, SLC35A5, TUBB4B, EYA4, PXYLP1, RNF144B, RNF113A, PRKAG2, SLC8A1, RASSF1, SLC7A5, ZNF100, TLN2, FOXM1, KLF10, CARD9, CEP57, SERPINE2, ZMAT3, HMCES, CXXC5, COL3A1, TNFSF18, CCN5, RRAGD, IRAK1BP1, ERICH3, RASSF5, SMIM30, BAG5, CNEP1R1, TSC2, EGR1, BTG2, NPR3, VASN, C1orf226, BNIP3L, RHOU, NXN, CAP2, MKI67, TNFAIP6, ZNF195, SPSB2, LUM, POMK, PIM1, INPP5D, TFE3, SPRED3, CDK6, OTUD7B, ZNF367, PPP1R13B, SULF1, FAM43A, FHDC1, IL11, SDC4, THEMIS2, MYLIP, NDRG2, ZKSCAN4, ANKZF1, NFATC1, HK2, ORAI3, SSTR5, SNAPC1, ARL4C, BMAL1, POFUT3, NAPG, PMS2, SLC37A2, ZBTB21, EPCIP, RNPC3, SLC25A27, PPFIBP1, ERAP2, EPHA3, CIMAP1B, TTC32, CD22, MKNK2, NTAQ1, ZBTB7B, HBA2, PPP1R14B, SPP1, CCDC85C, SULT1C4, HIP1R, COL10A1, NGF, DNAH17, MTFP1, PPP1R15A, SNX10, EPDR1, TNIP1, TRIM22, AOC2, ERN1, TXNIP, GPR141, WFDC11, DIO2, KRABD3, HSPA12A, NOD2, KLF2, POSTN, TCF7L2, SOX8, MACO1, TMEM45A, WDR12, AMTN, BNIP3, ATP10D, SERPINA10, SMIM13, CEP250, TNR, IRS2, EFEMP1, HSD11B2, PXN, LONRF1, DHRS2, GPSM1, SAMD14, PIM3, TYW1, ACSF2, MIDEAS, GALNS, PPP1R3C, SEMA6C, RBM22, LTBR, CCNL1, SLC38A7, ARPC5, JADE1, LDHD, EVI2A, SPATA13, SLC26A4, CALM3, OR1A1, ASNS, GPR161, TPX2, BAALC, ANKEF1, LGI2, TFPI2, IRF2BP2, LEPROTL1, BEND5, CPNE2, RXFP4, PPP4R4, LPAR6, CDA, MIMS1, PUS7L, ITK, RHBDL2, NPTX2, CDKN1A, SPOCK1, SIN3A, HSPA8, AVIL, AKR1C2, RLF, PTPRJ, ZNF99, SKP2, H3-3B, SHC4, IFNAR1, CCDC169, PANK1, TOB1, FSIP2, MOV10, FBRSL1, FAM111B, CREBRF, ITPKC, B3GAT1, MAEL, MMP13, NYAP1, TBX4, ANGPTL7, ZNF845, SLC36A1, THAP7, ZMIZ1, ID2, RRM2, SPP2, PDK1, KNL1, ENAH, C14orf119, BIRC5, OR2T12, FKBP14, SACK1G, HILPDA, OSR2, SHISAL1, RARA, PCNX4, TOP2A, PRKD2, SH3TC1, DMAC2, ACSBG1, LSM14B, JMJD6, BCOR, FAIM2, CFAP54, ANKRD18A, CTC1, MIEF2, THBS3, ZIC1, ENC1, MGLL, ABO, PHF8, ZFP36L1, ATP6V0D1, GSDME, TNC, ARMCX1, LRRC15, KIF20A, ZNF85, ITPRIP, RELA, CYP46A1, KCNAB1, MMP9, ADCY3, THY1, NOTCH1, PLCB4, ABCB10, CPD, CD4, ZBTB34, ARHGAP15, SCN9A, ARL8A, KCNK5, ERVFRD-1, TGM2, FBXO31, POU5F2, MAFB, EAPP, TRNAU1AP, SLC38A3, RGS17, FUT4, TMED3, OR2AT4, GFM1, ANTXR1, SLC2A1, HSD17B4, ADAMTS16, LIPA, CYP4B1, MYO7A, C1GALT1, FASN, REM1, TMEM212, F2RL3, SLC16A3, CITED2, MPP2, GALNT7, MAST2, HDHD5, TICAM2, OAS1, IGF2, AOX1, POPDC1, PARP9, IER2, ZNF395, KMO, FOXD1, POGLUT2, MRPL19, TICAM1, SFMBT2, MYOC, SEC14L2, SCRN3, ABCA13, PAQR4, SREBF1, FGF14, TLR10, OTUB2, VPS26C, SAP30, GPT2, FXYD1, IFT122, OGA, LONP1, CCN3, ZNF208, OR2I1, DRC1, G0S2, FOS, SULT1B1, CYP26B1, NCOA1, MEDAG, FBN2, WDR91, BHLHE22, CCNYL1, TLL1, VANGL1, OGFR, SLC22A16, PNRC1, WSB1, CTIF, CIC, DPYD, KLF4, GEN1, IGF2BP2, VMP1, PTGER3, ZFP36, H2AC15, DEPP1, NOVA1, SIK1, CASC3, ERVW-1, SYT2, TNFSF15, H2AC21, ZNF93, RNF24, JUNB, TBX5, WDR77, GPC4, NUDCD3, ANLN, NR1D1, CIMIP2A, RAB20, SLC23A3, HERPUD1, SLC2A5, TSPAN2, EDEM3, RGS4, BAIAP2, FGD5, ZNF675, MYO1H, BEND6, CSRNP1, GADD45B, RPGRIP1L, WDR5B, NECAB3, SPRY1, CFI, ADCY2, GAPT, RNMT, SOX9, AARS1, ZNF320, LRATD2, MXD1, FOXA3, DUSP2, NR4A1, ESPNL, RHOB, PPP2R2D, GBP5, MPPE1, ATF2, VCAM1, NXT1, RBM33, RIOK3, SLFN11, CERK, CDK2AP2, CSNK1D, CHD5, SLC3A2, BCKDHA, THBS2, FOXO6, SESN2, ZNF229, F5, PHF7, RERG, KDM6B, TOM1, FRK, ZNF852, LILRB4, MIDN, PRCP, GRPEL1, GPR68, IGF1, PARP15, NDNF, OGN, DPP4, OSER1, RBPMS2, NDUFA12, CPN2, ATOH8, MPZL2, NKAIN3, GCOM1, IGFL4, UBALD2, SPTLC3, BCL6, SRSF11, COBLL1, WBP11, ERRFI1, OR52I2, SYCP3, ATP23, JUND, IFT70B, COL6A3, CEBPG, CDC42EP4, EFS, PRMT2IP, HPSE2, BLVRB, UPP1, ING1, ENO2, FGF9, TSPYL2, RERE, CDKN1C, CKB, SLC16A9, BHLHE40, GPC5, BHLHE41, PCLO, MEF2D, GABRP, POLG2, FBXW10B, PROSER2, ZNF737, CCDC59, JUP, NFIL3, FAM241A, UBAP1, PPFIA4, KMT2A, SND1, CSRNP3, AK2, TMEM182, TRAF5, AGT, DHRS3, STAC2, PGM2L1, TMC1, WDFY2, VPS37B, SMTN, RNF40, SPRING1, NT5E, ARRDC3, VEGFA, ETS2, CEBPB, SAP30BP, PDGFC, FAP, POTEC, DKK1, SART3, PLK1, PGGHG, ZNF429, PIM2, ITGB4, LYRM2, HBB, PPP1R14C, IL6R, RORC, THRA, NAP1L5, FZD9, PIGA, FRY, VAMP1, VIT, ZSCAN20, ARSI, EPPIN, GRIA2, B3GNT2, POTEI, ZNF892, C3orf52, ZNF185, CDKN1B, CHRM2, BEX2, SLC6A8, DNAJB2, STEAP4, TAS1R1, MXI1, CRBN, RAMP1, AVPI1, NELL1, STC2, MCOLN3, SPEN, SASH1, P3H1, KDM3A, RAB31, PPP1R3G, LRRC8C, ABRACL, UNC80, ZBBX, STS, COL1A1, HERC5, OR5AS1, ZNF292, UBC, RASD1, CCN4, GASK1B, LAMA2, DSG3, EZH1, ZNF81, PCDH12, RGS16, STXBP4, SH3YL1, DHRS13, GBP2, CA12, PLK2, SLC47A1, PRMT2, ENTPD7, ADAM12, IER5, ZC3H10, PLTP, H2BC26, COL11A1, MYLK3, MLLT10, PITX1, FBL, ALPL, ZBTB39, GEMIN4, SNAP25, BCKDK, NR4A2, MCCC2, CTAGE8, GPR176, GTPBP1, KCTD14, APBB1, BMPER, JUN, RASSF7, ZSWIM3, PEBP4, CIDEB, CD276, IGFBP3, CD55, GYS1, SORBS3, GAB2, KBTBD11, PPP1R3E, SEMA3B, JAK3, HACD4, CCNG2, TCEAL6, H1-10, SLC16A2, C11orf96, SLC9A8, FHIP1A, PRPF38A, PRRX2, CHST6, SGCB, GPR88, ZNF267, SCARB2, CDH11, ADCY1, ATG7, TAF2, COL28A1, NCK1, RAMP3, PDLIM4, DNAH3, HIP1, GLB1, MYCBP2, OR1D2, CCDC144A, FBXO42, NCOR2, PROS1, EGLN3, GPRIN3, UBE2O, MICAL2, DDIT3, ATF3, PCK2, CALCOCO1, CERS5, PRH2, LAMC3, FOXC1, EFNA1, ZNF718, RHD, CHI3L2, HOXA13, ZBTB7C, BLID, APOD, CEP78, DNAJB9, TWIST2, PPIL6, PER1, GLCE, N4BP2L1, PHF21A, ANGPTL4, MUC12, ECM1, SEZ6L2, FSTL1, ALDH3A2, RARRES1, ARHGAP26, PELO, DKC1, LURAP1, GRK5, SARNP, GBE1, ZFYVE21, DOT1L, LPAR4, TPST2, PPP2R2A, SAMD9, ANGPTL1, H1-4, FLYWCH1, GDAP1, PEAK3, TMEM184C, CENPE, ROR2, HOXA11, CKAP2L, HES1, SIK2, LENG1, FAT3, EGLN1, LONRF3
